Paper: PMC7988112
Source: Rummagene, which extracts columns of genes from supplementary tables. Genes are given as human symbols even where the study used another organism, and not in the table's order.

Column: 41598_2021_Article_86049.nxml--Gene_symbol
Caption: shared between the murine models and the human AD cohorts. As shown in Figure **1**  Thirty-six-gene atopic dermatitis signatureAQP3DSC2FABP5FSCN1GALNT6GCH1HBEGFISG15KLK6KRT16KRT6AKRT6BMAPK6NCAPGOAS3RAB31S100A8S100A9SELESLC7A5SPRR1ASPRR1BTNCTUBB2ATUBB3UPP1ZWILCHBTCCBX7FAM117AFRZBKRT15PIK3C2GRYR1TNNI2VIPR1
Genes (36): S100A9, CBX7, NCAPG, RYR1, KRT16, KRT6A, GCH1, BTC, TUBB2A, SLC7A5, SPRR1A, S100A8, KRT15, TNC, FAM117A, DSC2, OAS3, FRZB, ZWILCH, FSCN1, ISG15, TNNI2, GALNT6, SPRR1B, TUBB3, MAPK6, KRT6B, PIK3C2G, RAB31, UPP1, VIPR1, KLK6, HBEGF, SELE, FABP5, AQP3
